Paper: PMC11592353
Source: Rummagene, which extracts columns of genes from supplementary tables. Genes are given as human symbols even where the study used another organism, and not in the table's order.

Column: brainsci-14-01137.nxml-Table_2-Correlations
Genes (6): BDNF CD4 GATA3 HSD11B1 PLOD1 RENBP
